Gene lists read by software from the paper's tables and supplementary files (Rummagene). Names were converted to human gene symbols, whatever the organism studied; row order is not kept.

Genes (5): C2 C3 C4A C5 C6
Column: KGMI_14_2005751.nxml--Sample_template
Caption: coli and C. marimammalium, and viral (phiX174) DNA and RNA fractions in all samples (**Table 1**)  Overview of the original sequence data and the results of their re-analysisC1RNAC2C3C4C5C6Negative controlPositive control

Paper: PMC8726709
